Paper: PMC6131758
Source: Rummagene, which extracts columns of genes from supplementary tables. Genes are given as human symbols even where the study used another organism, and not in the table's order.

Column: 12974_2018_Article_1288.nxml--Markers
Caption: Based on our preliminary observations, we recommend to maintain the ATCC®CRL-330**4**  Sequences of specific primer sets, used for Q-PCR analysisLineage markersIBA1CD14CX3CR1CCR2P2RY12CSF1RTMEM119TREM2Inflammatory genesIL-6TNFαIL-1βCOX2 (Rat/ Human)NOS2 (Rat/ Human)TGFβ:ARG1NormalizationACTB
Genes (22): CD4 ENO2 CX3CR1 CCR3 GFAP CCR10 CD40 CCR5 CD86 CD14 CXCR1 CCR1 CXCR3 CD80 CCR2 TLR1 CCR4 AIF1 PTPRC MRC1 CD68 CD163

Column: 12974_2018_Article_1288.nxml--Genes
Genes (11): ACTB CSF1R CX3CR1 P2RY12 IL6 TREM2 CCR2 AIF1 TMEM119 ARG1 CD14
